Paper: PMC12074983
Gene lists read by software from the paper's tables and supplementary files (Rummagene). Names were converted to human gene symbols, whatever the organism studied; row order is not kept.

Column: 41592_2025_2652_MOESM3_ESM.xlsx-Sheet1-Gene_name
Genes (137): ACOT12, AKR1C3, AQP3, ARHGAP25, ARID3B, BEAN1, BEGAIN, BMP7, BRME1, C2CD2, CASP1, CCDC88C, CCNA1, CELF2, CHD7, CHUK, COL28A1, CSRNP1, CTCF, CUL1, CXXC4, DCLK1, DDX10, DDX18, DDX21, DDX24, DDX42, DDX52, DDX56, DHX15, DIPK1B, DRICH1, EEPD1, EPHA3, ERCC1, FAM13C, FBXW11, FOS, FOXD4, GALNT16, GDA, GLDC, GMFG, GPRC5B, HES7, HIVEP3, HMGA1, HMGA2, HNRNPA1, HNRNPH1, HNRNPK, HNRNPL, HOXA2, HOXA3, HOXA7, HOXB9, HTR7, IGFALS, IKBKG, IL16, IP6K3, IRAG1, IRAK1, IRAK4, KCNC1, KCNN3, LMNB1, LMNTD1, LMTK3, LONRF2, LONRF3, LRIF1, LRRC10B, LUZP2, LYPLA1, MAB21L2, MAN1C1, MAP3K7, MAPK15, MMP7, MYBPH, MYD88, NDP, NFE2, NIPBL, NOS1, NPM2, NR4A1, OASL, PCBP1, PCDHA4, PDE1A, PHB1, PIP5K1B, PPARG, PPM1H, PRSS22, RANBP3L, RASD1, RASGRP3, RB1, RBM20, RFESD, RIPK1, RUNX3, SEL1L3, SEMA4A, SGCG, SGK3, SH3TC1, SHISA2, SKP1, SLC16A9, SLC22A3, SLC35F1, SLC40A1, SMCHD1, SON, SORL1, SOX17, SPIN2A, SPINK4, STOX2, TBX6, TIPE3, TMEM154, TMEM169, TMEM176B, TMEM37, TRADD, TRAF2, TRAF6, TRIM36, TSSK3, WDR17, ZNF114, ZNF572

Column: 41592_2025_2652_MOESM4_ESM.xlsx-CRISPR_hits_summary_220730-Unnamed_1
Genes (21): BRME1, C2CD2, CHD7, DDX24, DIPK1B, EEPD1, FAM13C, FOS, GLDC, HOXB9, IRAG1, LRRC10B, MYBPH, NR4A1, PCBP1, PDE1A, PIP5K1B, RB1, RFESD, TRIM36, ZNF114
